Gene lists read by software from the paper's tables and supplementary files (Rummagene). Names were converted to human gene symbols, whatever the organism studied; row order is not kept.

Genes (25): TAS2R1 TAS2R10 TAS2R13 TAS2R14 TAS2R16 TAS2R19 TAS2R20 TAS2R3 TAS2R30 TAS2R31 TAS2R38 TAS2R39 TAS2R4 TAS2R40 TAS2R41 TAS2R42 TAS2R43 TAS2R45 TAS2R46 TAS2R5 TAS2R50 TAS2R60 TAS2R7 TAS2R8 TAS2R9
Column: bjae041.nxml-Table_4-Receptors

Paper: PMC11631053
